Paper: PMC7358922
Source: Rummagene, which extracts columns of genes from supplementary tables. Genes are given as human symbols even where the study used another organism, and not in the table's order.

Column: 415_2020_Article_9862.nxml--Reference
Genes (5): ADSS1 KLHL9 MYOT TIA1 TTN

Column: 415_2020_9862_MOESM2_ESM.xlsx-Tabelle1-Unnamed_0
Caption: Supplementary file 2 (XLSX 13 kb)
Genes (17): ACTN2 ADSS1 ANO5 BICD2 CRYAB DES DMPK DYSF FLNC GNE KLHL9 LDB3 MYH7 MYOT NEB TTN VCP
